Gene lists read by software from the paper's tables and supplementary files (Rummagene). Names were converted to human gene symbols, whatever the organism studied; row order is not kept.

Genes (56): ACTG1, ACTR3, ANG, ANP32E, ARPC1B, ARPC2, CAP1, CAPZB, CCT2, CDH17, CDK5RAP3, CFL1, CMAS, DCTN2, DIABLO, G6PD, GBF1, GNPTG, GPRC5C, GTF3C4, HARS1, HINT1, HNRNPA3, HNRNPF, HNRNPK, HSPA8, HTRA1, IGFBP2, IL1RAP, LTA4H, MAL2, MAPRE1, MELTF, MME, MNDA, MXRA8, NAMPT, NT5C2, NUCB2, OXSR1, PFN1, PLA2G15, RACK1, RELT, RHOF, RNASE4, RPLP0, SIAE, SNRPA, SNX6, SQSTM1, TMBIM1, TMC5, UBAP2L, VAT1, YIPF3
Column: 12884_2024_7097_MOESM1_ESM.docx-0-geneSymbol

Genes (20): ADAMDEC1, APOD, CAP1, CFL1, CHL1, CORO1C, EFNB1, EPHA4, FKBP2, GAPDH, ISLR2, LY6H, NTM, PKM, PRKCB, RAB1B, SCG3, TAGLN2, TRIP10, VCL
Column: 12884_2024_7097_MOESM1_ESM.docx-1-geneSymbol

Paper: PMC11674393
